Paper: PMC8983057
Gene lists read by software from the paper's tables and supplementary files (Rummagene). Names were converted to human gene symbols, whatever the organism studied; row order is not kept.

Column: jir-15-2167.nxml--Gene
Caption: T helper cell pathways were also regulated by certain miRNAs (see Tables 2 and **3**)  Differentially Expressed miRNAs Targeting Downregulated Genes Involved in iCOS-iCOSL Signaling T Helper Cells PathwayAKT3ATMCD40LGLCP2NFAT5PIK3CAPIK3C2A
Genes (7): AKT3, LCP2, CD40LG, ATM, PIK3CA, PIK3C2A, NFAT5
